Paper: PMC3123548
Source: Rummagene, which extracts columns of genes from supplementary tables. Genes are given as human symbols even where the study used another organism, and not in the table's order.

Column: 1750-1172-6-33.nxml--ADCA
Caption: disorders as already indicated in our review (for examples see SCA16 and SCA15). Table **3**  Genetic Characteristics of ADCA type 1SCA1SCA2SCA3SCA4SCA8SCA12SCA13SCA16SCA17SCA18SCA19SCA21SCA23SCA27SCA28
Genes (13): AFG3L2 ATXN1 ATXN3 FGF14 ITPR1 KCNC3 KCND3 PDYN PLEKHG4 PPP2R2B TBP TMEM240 TWNK
